Paper: PMC8962601
Source: Rummagene, which extracts columns of genes from supplementary tables. Genes are given as human symbols even where the study used another organism, and not in the table's order.

Column: 12951_2022_1352_MOESM4_ESM.doc-0-Gene
Caption: internal reference for mRNA and miRNA respectively. The primers were shown in Additional file **4**  Additional file 4. Primer sequences used for quantitative RT-PCR
Genes (12): ACAN BCL2 COL1A1 COL2A1 COMP ELN FGF2 GAPDH MMP9 PCNA PTEN SOX9
